Paper: PMC10352730
Gene lists read by software from the paper's tables and supplementary files (Rummagene). Names were converted to human gene symbols, whatever the organism studied; row order is not kept.

Column: APJCP-24-1275.pdf-3-Gene
Genes (48): LCN15, HOXD13, SLC22A10, RBMY1E, FAM9A, SLC10A2, ANXA13, HMX2, NPY, SCGB1A1, ASIC2, H2AC16, TRIM58, H4C3, CYP17A1, H4C4, SLC3A1, RAB3B, SCGB3A1, NKAIN1, PEX5L, EBF3, CT47B1, GDPD2, TGIF2LY, UGT2B28, KRTAP29-1, CRABP1, H3C11, H2AC4, AMPD1, COL9A1, TM4SF20, BARHL2, GLRA2, EPHA5, SYT10, KRT33A, H4C13, CLVS2, H2AC12, H3C12, H4C2, FABP1, NPY5R, H2BC13, DCAF12L2, H2AC14
